Paper: PMC9599370
Gene lists read by software from the paper's tables and supplementary files (Rummagene). Names were converted to human gene symbols, whatever the organism studied; row order is not kept.

Column: biomolecules-12-01371.nxml--Gene
Caption: to the disease, a second table containing potential HS new genetic markers was created (**Table 4**)  Potential Clin Var pathogenic non-synonymous variants found by the RNA-Seq variant calling analysis in HS patients with an allele frequency ≤ 0.01, CADD score > 15, and genotypic differences that were statistically significant (p value < 0.05)ACSF3KLF4DUSP23BTN2A1FLOT2GPANK1FNIP2CORO1BADCY4AKR1C3ALDH6A1GSDMDYTHDF1MYOFSIT1RBMXL1GALNT7PHACTR4WDR92
Genes (10): PSEN2, APH1B, NOD2, MEFV, APH1A, FGFR2, PSEN1, PSTPIP1, NCSTN, PSENEN

Column: biomolecules-12-01371.nxml--Genes
Genes (19): BTN2A1, YTHDF1, RBMXL1, PHACTR4, ALDH6A1, GSDMD, ADCY4, GALNT7, DNAAF10, FLOT2, KLF4, CORO1B, MYOF, SIT1, AKR1C3, FNIP2, GPANK1, DUSP23, ACSF3
